Gene lists read by software from the paper's tables and supplementary files (Rummagene). Names were converted to human gene symbols, whatever the organism studied; row order is not kept.

Genes (13): FGFR1, FGFR2, FGFR3, FGFR4, FLT1, FLT3, FLT4, KDR, KIT, PDGFRB, RAF1, RET, TEK
Column: goaa042.nxml--Kinase
Caption: the time of writing (early 2020), only lenvatinib is known to inhibit FGFR 4 (**Table 4**)  Inhibitory effects of molecular-targeting agent on target kinaseIC50 (nM)VEGFR1VEGFR2VEGFR3RETFGFR1FGFR2FGFR3FGFR4KITPDGFR1PDGFRbRAF1c-RafB-Raf V600EWT B-rafFLT3TIE2

Paper: PMC8128005
